Source: Rummagene, which extracts columns of genes from supplementary tables. Genes are given as human symbols even where the study used another organism, and not in the table's order.

Genes (12): CCL3 GDNF GFAP BDNF CCL2 CNTF IL6 ICAM1 NGF LIF CX3CL1 GAPDH
Column: 1742-2094-8-173.nxml--Unnamed_0
Caption: kit (Ambion, Austin, TX) using oligo-dT as the primer. RT-PCR was performed using a **1**  DNA primers used in rt-PCR amplification reactionsbFGFBDNFCX3CL1CCL2CCL3CNTFGAPDHGDNFGFAPGlastGSICAM-1IFN-γIL-1βIL-6iNOSLIFNGFTGF-βTNF-αVCAM-1Vimentin

Genes (13): TNF NGF LIF GAPDH ICAM1 GDNF CNTF GFAP CCL3 CCL2 IL6 BDNF CX3CL1
Column: 1742-2094-8-173.pdf-7-Unnamed_0

Paper: PMC3251543
